Source: Rummagene, which extracts columns of genes from supplementary tables. Genes are given as human symbols even where the study used another organism, and not in the table's order.

Genes (15): BDNF, GAPDH, GATA3, GDNF, IL10, IL17A, IL6, MAG, MBP, MOBP, MOG, MYRF, NGF, SOX10, TBX21
Column: KGMI_A_2456584_SM7759.docx-0-Gene

Paper: PMC11817528
